Paper: PMC5415360
Source: Rummagene, which extracts columns of genes from supplementary tables. Genes are given as human symbols even where the study used another organism, and not in the table's order.

Column: v1.xml-Table_1-Gene_name
Genes (11): FHIT, CYSLTR2, CNTNAP2, ATP6V1C2, GPD2, EPHB1, FZD10, FMN2, GALNT18, GRIK4, DHRSX

Column: v1.xml-Table_1-Gene_name_1
Genes (10): PDE2A, GRIK4, LIPG, UGT1A6, SUCLG2, SMARCA2, NOTCH4, RARB, HTR4, MAML2

Column: v1.xml-Table_1-Gene_name_2
Genes (10): FMN2, GRIK3, FGF12, CACNA2D3, ENPP1, GABRG2, CNTNAP2, FZD10, CYSLTR2, GLI2

Column: v1.xml-Table_1-Gene_name_3
Genes (9): LRRC4C, HPSE2, SMAD6, NOTCH4, HTR4, LIPG, SPRY2, PDE2A, UGT1A6
